Paper: PMC3600027 (part 1 of 3)
Source: Rummagene, which extracts columns of genes from supplementary tables. Genes are given as human symbols even where the study used another organism, and not in the table's order.

Column: 1471-2164-14-165.nxml--Disrupted_genes
Genes (17): PIP4K2A, KIAA1217, GUCY1A2, JMJD1C, THSD4, PCBP3, ZNF536, CFAP221, EYA1, RORA, EPHA5, CLTC, MACROH2A1, SPRED2, KDM3B, KSR1, CEP290

Column: 1471-2164-14-165-S3.xls-Insertions-NameA
Caption: insertion, chromosomal translocations or inversions were observed in 8% of all mate pairs (range **3**)  Additional file 3Rearrangements detected in mate pair sequencing  Click here for file
Genes (636): ACE2, PIH1D2, SENP5, CNTNAP2, CDK14, SMG5, MRPL24, ARFGEF3, IGF2BP1, PAG1, CNOT1, CDKAL1, RGS21, ASAH1, ST6GAL2, DMXL1, RASSF4, SPAG6, MAP6, ABLIM1, SSH2, SOHLH2, RAPGEF5, ADCY8, MDFIC, PRR3, NCAM2, USP6NL, ST3GAL1, AGBL4, SMURF1, PLCE1, DDX27, DCP1B, SNX16, KCNC2, DOCK7, OPTN, THADA, SMAD2, ZFYVE9, FARS2, LARS2, PINX1, LPCAT2, SMC3, MYO5A, ST3GAL3, FANCC, NEDD4L, TSNARE1, PXDNL, ITPR1, SPATA16, TBC1D14, UNC5B, DSC2, CACNA1C, MAGI2, NTRK2, KIAA0040, PLA2R1, CLDN10, GLYAT, TTC13, TRAPPC12, NUP54, NSRP1, SPATS2L, SELE, PEX5L, AIG1, TACR1, UBAC2, PARD3, NPAS2, DIP2B, CDH8, RPS6KC1, CCNY, GPC3, SLC35F1, GRIN2A, EVC2, MMP10, ETAA1, SPIRE1, FOXJ3, PRICKLE2, RIPK2, YAP1, GRM8, ETHE1, HRH1, ENTPD7, SEMA5A, MAP7, NEDD9, M1AP, PLCXD3, BTG2, OXR1, CTNNA2, CNTN5, FIG4, SUGCT, TSHZ2, KLHL31, RGL1, PPP1R1C, PDZD2, RCAN2, STAG1, FOXP2, AMOTL1, BRWD1, DGKK, CEP78, MBNL2, IFNAR1, TPK1, PTPRT, TTPA, ASAP1, PLCXD2, PPFIA2, KANK4, PSME4, RABGAP1L, CFAP61, FAM110B, ERC1, MKNK1, RPL7, PPM1H, SOBP, EHBP1, CHD7, GTPBP4, RCBTB2, CORIN, TACC1, EPB41L4B, SLC22A23, COL17A1, NUFIP1, MYO5B, JAZF1, DIAPH2, MTERF3, SNTB1, DHX36, DENND1A, ZMAT1, STUM, P3H1, ARHGDIB, ROR1, ZNF333, HMGA2, ARPP21, CKAP5, LMO3, PHF20L1, TP53INP1, DYRK1A, PTPRD, GNAQ, DDX60L, GALNT14, DCAF5, SLC15A1, GLIS3, CELF4, TRIO, PDE2A, MSRB2, ACYP2, PHLDB2, ARHGAP26, PDE7A, PKIG, CTBP2, CADPS2, ARHGAP31, AKAP8, LRRTM4, EXOC4, SOS1, IL33R, NALF1, CUBN, CAPRIN2, SOX5, DNAJC1, GYS2, CARMIL1, SMAP2, C8orf34, MYT1L, DOCK4, USP24, DPP6, TG, SLC7A11, SPRED1, TRIM38, GRB14, PALM2AKAP2, CHD1, EXOC6B, ABI3BP, ANTXR1, RSF1, ADK, CLVS1, MTREX, MBNL3, UBE3B, ARMC3, SAMD12, HDAC8, FRMD4A, APLF, IQCJ, DNM3, CDKL4, SBF2, THSD7A, KCNB2, CDH2, APOLD1, PLEKHA6, PDS5B, SLC26A7, TM7SF3, DOCK9, SMAD9, TRDN, CELF2, HECW1, ASAP2, ZFAT, LSM6, ARHGAP10, KIAA1217, ANGPT1, PPFIBP2, UST, BABAM2, AK9, KALRN, TP63, SETBP1, ALMS1, CSMD3, SNX9, TSPAN18, ESRRG, RMDN2, PDE3A, GPC4, IYD, DENND1B, SPAG16, EPS15L1, SRGAP3, LIMCH1, ODR4, AFTPH, SUCLG2, AK3, MET, HMGN5, LDLRAD4, PDZRN4, RUNX2, SCHIP1, MTMR1, TAFA2, NKAIN2, ATE1, DIP2C, SLC7A14, FTO, MORC2, TMEM65, SYPL1, EZH2, NLGN1, COLGALT2, FARP1, GLP2R, CHST13, RELN, RPF1, TMEM117, CNTN1, TGFBR3, ITPR2, GRB10, CENPP, SPPL3, PLEKHG1, TMEFF2, DLG2, SORCS1, PKHD1L1, CACNB2, MAPRE2, GOPC, EFR3A, CPQ, PIP4K2A, KCND2, SCN10A, ARL2BP, ASCC3, CSMD2, SDC2, NSD2, RARB, APOB, FNDC3B, SETD3, DMD, NPAT, RALGPS2, FHIT, DIPK1A, CTXN3, POU6F2, RIMS2, MEOX2, KCNQ3, FAT3, PLXNA4, JMJD1C, VAX2, MRPL32, ZBTB20, BORCS5, LRRC7, MACF1, TENM4, ABCA13, KCNMA1, EMC2, TANGO6, WDPCP, ZFPM2, ARMH1, ZNF638, BLTP2, SEMA3C, JAKMIP1, SCIN, HIVEP3, PDSS2, MLLT10, CDK19, KMT5B, SLC1A1, SGIP1, STIM2, AMPH, PTPRG, VWC2, LHFPL6, CLPB, GRIA1, OPRM1, EPB41L2, PALLD, GAS6, AMBRA1, TRIM54, MCMBP, MXD1, C7orf57, ARFGEF1, ITGA2, HYCC1, MYPN, CLEC2A, ZC2HC1B, PRPF19, ERI1, ETV6, LRP1B, ERO1B, IL17A, DNAH8, ADCY2, SSBP3, OXCT1, TPD52, NKAIN3, PHACTR1, TBK1, MANBAL, TBCEL, NRG3, CSTPP1, CDK6, SIPA1L2, MECOM, RGS17, PSMA1, SNTG2, C10orf67, NRXN1, KATNAL1, AGO2, RALGAPB, FSTL1, UTRN, ANLN, VPS13C, MAP4K3, CAMK1D, ATRNL1, MYCBP2, RUNX1T1, WAC, LYST, EPHA3, MCCC1, KISS1, AUTS2, OSBPL3, ITGA1, CADM1, P2RX3, TM9SF3, POLN, DST, KCNH1, EML1, AFF2, CAP2, ITGBL1, NCALD, TPRG1, PTPRM, CHN1, NEBL, TDRD3, SLC24A3, ESR1, GRIK1, MYH10, XPR1, SLC9A9, ASTN1, RAB38, THEMIS, EED, NUDCD3, PTPN14, DLGAP1, CDH17, EVI5, PTPRC, FCHSD2, AUH, ENAH, GMDS, FBXO11, KCNMB2, CAMK2B, SCRN3, BEND7, MAOA, SEMA3E, NAT2, BCL2, GRM3, FAM135A, MROH2B, GPATCH2, DAB1, FOXP1, ADGRF4, TBL1X, CYRIB, BBS9, XIRP2, ERG, LHX8, ANKS1B, TNC, ACTR5, MFSD6, TMC1, SNAP29, WDR37, GABRR1, MRPL13, TNFSF10, MYO16, GALNTL6, KIF6, MYO18B, UBE2H, GIPC2, CDS1, CRISP1, PDGFC, CHST9, OGG1, POU2F1, ERC2, ZZZ3, ADGRV1, BAZ1B, L3MBTL4, ADAM17, PIK3C2G, TRAPPC9, EFHC2, AGO3, SMAD4, PRKG1, SSPN, VWA8, GIGYF2, VIT, SEMA3A, CCDC126, CASP3, VWC2L, DPYS, RGS7, MPDZ, TENM1, PTAR1, MPPED2, LEPR, NCK1, RIC3, P2RY2, LANCL2, ELOC, ATPAF1, HIBADH, TIA1, NOL4, TMEM108, ETV5, NTM, HS6ST2, TBC1D31, GALNT11, MATN2, TRMT10C, NELL1, PDE4B, CCDC91, KIF5B, PTK2, LIMK2, ZFP90, SCGN, FAF1, PCM1, CYP39A1, MEGF10, NFYC, CPSF3, MEF2A, CALB2, GRIA4, FAM135B, POLR3B, FHOD3, VTI1A, FAM234B, PIK3R6, EMSY, PLXNA2, YOD1, PRR16, SLC25A21, ZNF536, ELMO1, PDCD1LG2, JARID2, GPR158, PARM1, CP, ANO5, FAM124A, NADK2, SUSD1, GNAO1, QTMAN, LMCD1, MAGI1, MAD1L1, WDR35, GRIP1, ELP3, KCNU1, GRM7, SETD5, AGO1, TRPC1, HOOK1, PRRC2A, TBC1D4, PRKCE, AASS, EIF1AX, EGFR, S100PBP, RERG, RFTN1, RIMS1, TRPC5, PTPRK, SMC5, CACNA2D1, RAC1, DIXDC1, GRHL2, NUP133, CRB1, GPC6, NCOA2, C8A, RAB6A, XKR4, ABL2, PTK2B, RFX1

Column: 1471-2164-14-165-S3.xls-Insertions-NameB
Caption: insertion, chromosomal translocations or inversions were observed in 8% of all mate pairs (range **3**)  Additional file 3Rearrangements detected in mate pair sequencing  Click here for file
Genes (636): ARHGAP10, CELF4, ETHE1, TENM1, TPRG1, ATE1, DIP2B, CRB1, SRGAP3, RGS17, ITGA2, RIPK2, MAOA, ARFGEF1, NEDD9, DOCK4, LIMK2, GRB10, AMOTL1, ZNF333, SSPN, LRRC7, CHD1, HMGA2, SELE, SNX16, UBE2H, NUDCD3, TANGO6, NTM, LSM6, TBL1X, RCBTB2, CORIN, PIK3C2G, IGF2BP1, CACNA2D1, EPS15L1, PTPN14, KLHL31, DCP1B, ACTR5, BTG2, RABGAP1L, ADAM17, CPSF3, CNTNAP2, TNFSF10, RMDN2, SMURF1, PLEKHG1, ZFAT, CDKL4, WDR35, FBXO11, EFHC2, POLR3B, ROR1, DNAH8, TBCEL, PINX1, GLYAT, SLC35F1, DCAF5, PTPRM, MKNK1, TMEFF2, PRR3, MROH2B, NSD2, ZZZ3, AMPH, EZH2, MTMR1, EDNRB, ALMS1, USP24, TIA1, PDS5B, TSNARE1, XIRP2, GRHL2, STAG1, CADPS2, CRISP1, GALNTL6, MET, GIGYF2, DPYS, SLC24A3, PPFIA2, CNTN1, RERG, PAG1, ARMC3, AUH, MYT1L, AGO1, PKHD1L1, GNAQ, GLIS3, SOBP, P2RX3, SMG5, ADCY2, RIMS1, EMSY, CDK6, CFAP61, AASS, ARFGEF3, TRAPPC12, VWA8, C7orf57, DAB1, FAM110B, MACF1, RASSF4, TACR1, GMDS, PDE3A, MAD1L1, UBAC2, ERI1, PALM2AKAP2, PDE2A, DST, TAFA2, SPAG16, GPC4, HOOK1, SMC5, TTC13, KCNMB2, SEMA3C, HECW1, CLVS1, ENTPD7, SNTG2, PTAR1, ATRNL1, COLGALT2, WDR37, CNOT1, ETV5, EXOC4, SMC3, THEMIS, NRG3, PRRC2A, PPP1R1C, ANKS1B, SEMA5A, NUP54, DIXDC1, GRIN2A, C1D, PLEKHA6, TRPC5, XKR4, ETAA1, SMAD2, FAM135A, NUFIP1, GPR158, HDAC8, SENP5, NSRP1, XPR1, BEND7, PHF20L1, KANK4, SNX9, CSMD2, SPIRE1, GLP2R, GOPC, ITGA1, CACNB2, TPD52, TRPC1, RPL7, LMO3, AUTS2, PLXNA4, AGO2, SAMD12, FAF1, GRB14, ANGPT1, FTO, SGIP1, CAMK1D, NEDD4L, MTERF3, RGS7, MPDZ, L3MBTL4, FRMD4A, OXCT1, C8A, CTBP2, RAB6A, MBNL2, CEP78, TRDN, TSPAN18, ADK, TPK1, SCHIP1, CPQ, PTPRD, ASCC3, UBE3B, VTI1A, FCHSD2, LEPR, RALGAPB, ODR4, UNC5B, FSTL1, IYD, ZC2HC1B, ARMH1, PDE7A, CDS1, BORCS5, WDPCP, DENND1B, ZFYVE9, TP63, CENPP, PDZD2, PDZRN4, ELOC, SOHLH2, BCL2, PXDNL, THSD7A, ASAH1, TG, ESR1, ASAP1, ST6GAL2, MCMBP, SLC25A21, EIF1AX, RARB, CCDC126, ABLIM1, GTPBP4, TM7SF3, BABAM2, CAMK2B, LHX8, SPATS2L, HRH1, KIF5B, SBF2, SLC15A1, NPAT, GRIA4, ARL2BP, MXD1, GRIK1, MYO5A, CCNY, SLC7A11, TENM4, SLC1A1, CHST9, SUSD1, DLGAP1, MRPL32, RAB38, SLC9A9, NAT2, NCOA2, NRXN1, TMEM65, RGS21, MANBAL, ABI3BP, TACC1, STUM, PRPF19, LIMCH1, NOL4, CELF2, BBS9, DMXL1, ERO1B, FOXP2, RCAN2, DHX36, ANO5, DSC2, APOB, NALF1, PTPRC, MATN2, SCN10A, GYS2, UST, JAKMIP1, VAX2, PTPRT, ESRRG, DDX60L, SPPL3, CAPRIN2, EFR3A, CDK19, HIVEP3, ARHGAP31, VPS13C, SCGN, APOLD1, SLC7A14, SETBP1, FIG4, VWC2, PDCD1LG2, CDH8, KIAA0040, ANTXR1, OPTN, KCNQ3, ERG, CLEC2A, NFYC, MYO18B, AGBL4, AK9, TBK1, AMBRA1, MSRB2, STIM2, COL17A1, DOCK9, TBC1D4, TGFBR3, ATPAF1, PEX5L, KISS1, MDFIC, LYST, ARHGDIB, PIP4K2A, CP, CSTPP1, POU2F1, POLN, CYP39A1, SLC26A7, ZFPM2, ARHGAP26, LANCL2, DLG2, ZNF536, CUBN, ASAP2, SNAP29, DNM3, AFTPH, MYH10, EGFR, NTRK2, KATNAL1, MAP6, PSME4, ACE2, NCALD, SORCS1, FOXJ3, MYCBP2, NADK2, EVC2, ST3GAL3, TRIO, MYO5B, P2RY2, P3H1, ETV6, GRM7, GRIA1, AK3, KCNC2, CTNNA2, SPRED1, TBC1D31, LOXL4, ASTN1, PHACTR1, MYO16, DIP2C, EMC2, ERC2, MAP4K3, GRM8, EML1, DIAPH2, PDGFC, ZFP90, CNTN5, S100PBP, PDE4B, APP, CACNA1C, TPP2, ELMO1, FOXP1, JARID2, RSF1, KCNU1, UTRN, DMD, KCND2, TNC, BRWD1, M1AP, MEGF10, ST3GAL1, SSBP3, LPCAT2, GALNT14, ZNF638, RIMS2, BLTP2, TMC1, CDK14, CLDN10, TTPA, RUNX1T1, CCDC91, RPF1, PTK2, NUP133, YAP1, SOS1, ITGBL1, MAGI2, PRKCE, CADM1, PLXNA2, SETD5, PDSS2, SNTB1, CLPB, JMJD1C, AKAP8, C10orf67, AIG1, RFX1, PHLDB2, RUNX2, DGKK, RAC1, DOCK7, SDC2, SEMA3A, KIAA1217, ABL2, SOX5, TRIM38, FAM124A, LDLRAD4, ZBTB20, TRIM54, DNAJC1, SCRN3, PLCXD3, FHOD3, CYRIB, KALRN, MMP10, DYRK1A, RPS6KC1, VIT, NCK1, MECOM, CSMD3, NKAIN3, PPFIBP2, SUGCT, CDKAL1, MPPED2, SCIN, MRPL24, NPAS2, EXOC6B, CAMK1, ADCY8, MEF2A, OXR1, PIH1D2, PPM1H, MTREX, KCNB2, NKAIN2, GALNT11, SMAD9, PLCXD2, PIK3R6, FARP1, WAC, SETD3, CHD7, SEMA3E, DDX27, ARPP21, AGO3, CDH2, USP6NL, HS6ST2, PTPRG, TP53INP1, SUCLG2, FARS2, GABRR1, HMGN5, VWC2L, PSMA1, OSBPL3, CARMIL1, CASP3, GRIP1, FAM135B, ITPR1, GPC6, YOD1, NELL1, EPB41L4B, FAM234B, FAT3, CTXN3, ERC1, ZMAT1, ABCA13, MYPN, GIPC2, SSH2, TBC1D14, DPP6, LRRTM4, ENAH, KCNH1, MCCC1, FHIT, SIPA1L2, HYCC1, GPATCH2, NEBL, AFF2, QTMAN, GAS6, NLGN1, LARS2, BAZ1B, GRM3, KCNMA1, PKIG, LMCD1, APLF, MRPL13, MAP7, MEOX2, ITPR2, MLLT10, HIBADH, SMAP2, GNAO1, ACYP2, SLC22A23, PRICKLE2, PARM1, CAP2, MFSD6, CHST13, EED, JAZF1, PARD3, DENND1A, PTPRK, FNDC3B, CALB2, RALGPS2, CHN1, THADA, PLA2R1, PRKG1, MAPRE2, LRP1B, KMT5B, C8orf34, SPATA16, IQCJ, ADGRF4, RFTN1, NCAM2, RAPGEF5, EVI5, PLCE1, OPRM1, RGL1, EHBP1, PALLD, EPHA3, TDRD3, ELP3, IL17A, IFNAR1, KIF6, PTK2B, LHFPL6, GPC3, DIPK1A, CKAP5, SPAG6, ANLN, TSHZ2, MORC2, TMEM117, FANCC, MBNL3, POU6F2, TRAPPC9, TMEM108, PCM1, RIC3, PRR16, CDH17, MAGI1, RELN, EPB41L2, SMAD4

Column: 1471-2164-14-165-S3.xls-Insertions-Upstream_Gene
Caption: insertion, chromosomal translocations or inversions were observed in 8% of all mate pairs (range **3**)  Additional file 3Rearrangements detected in mate pair sequencing  Click here for file
Genes (1049): C12orf75, OPTC, PSMG4, ELAC1, SENP7, ERG, CTSO, PAQR6, LRRC4C, ALKBH8, SOS1, NRIP1, CHD7, TENM4, CCDC85C, INPP5F, PRDX1, HAPSTR1, EYA1, FIGN, NIPAL2, GJA1, PCBD1, PCSK9, LY75, TMEM200C, OXNAD1, MID1IP1, ADAMTS9, ERRFI1, FAM177B, TIMP3, TNN, SLC17A2, ISL1, LEPR, ATG5, LAPTM4B, PTPRT, CAMKMT, ATG16L2, CCDC3, RHOU, ZFPM2, DDX10, PMCH, ZNF136, CD82, PCDH18, GNAI1, TRIM62, ANKH, CELF4, MCM5, AADAT, TMEM17, PDIA6, CD5L, GALNTL5, HTR5A, ABL2, REN, TRIB1, CLVS2, ZFP90, KIAA0232, ETNK1, IER3IP1, NCOA2, ATXN1, PRLR, CHL1, PARP1, SPAG17, ANKRD10, VPS50, NUGGC, SERINC3, PCDH17, SPAG6, KBTBD8, CFAP61, GSDMC, ZBTB39, ESR1, DOCK9, GLUD2, PENK, TMEM74, CEP192, KRTAP21-1, NXPH1, CNTF, ADGRE3, SVIP, SOX7, EIPR1, BRWD3, ZNF354A, IL7, ZEB1, SEL1L, IMPG1, SH2D4B, TWF1, ETAA1, H2BC1, ATP10D, INO80C, AEBP2, CYYR1, SH2D1A, MMP2, ZNF648, KCNF1, IL33R, PITRM1, FZD9, GABRG2, CD36, CLEC2B, ECT2, MAMDC2, ACTA1, DTHD1, RAB11FIP5, DCBLD1, CITED1, SDC2, MOB3C, KIF16B, VWC2, UNC5D, TMCO5A, CDKN2B, EXT1, SCHIP1, BCL11B, SLC28A3, KCNK16, APCDD1L, LMO3, CNTN1, VANGL2, CDK6, MAT1A, SLC25A28, NARS2, SWAP70, EDN1, TIPARP, LRP4, LRRC69, JAG1, YTHDF3, CHMP1B, NDFIP2, DIAPH3, RP9, MEIS1, ZFAND5, LIN7C, USP1, LETM1, ABCC4, PHLPP1, DEPDC1, AP3M1, STX11, VPS26C, MMP8, GRIK3, CIRSR, TUBGCP3, TRIB2, RAB3IP, TACSTD2, DUSP29, FGL1, GABPA, CARD18, DST, SEMA3D, HIVEP3, PTHLH, CAV1, SLC10A2, KCNJ2, NOBOX, ARHGAP15, ZNF827, STAU1, FYB2, ARHGAP20, BBS9, POT1, PLCH1, KLF6, TTC29, CD274, SORCS1, GPR75, PAIP2B, BMP2, OPRM1, HNF4G, TYW3, IDI1, C3orf38, PROZ, IRX6, ACTRT1, CYP7B1, ANGEL2, FASLG, KHDRBS3, SLC26A5, CDC37L1, LBR, KALRN, NEBL, HNRNPU, SYT4, MRPS28, DIPK2A, MBOAT1, RBSN, GLO1, KIF4B, ACAT1, COG6, REG3A, PGK2, PREP, CD207, PRPF18, MOCOS, GIP, GSDME, TXLNB, LRTM2, THNSL1, TCF4, ZDHHC6, KLF4, C4orf50, ZMAT1, A1CF, CHKA, SELE, SEMA3E, POU5F1B, CCSER2, TENT4A, NKX6-1, EPS8, APOBEC4, C21orf91, NAMPT, SUN3, FBXL4, TFDP3, LAMA4, TMTC4, UQCRB, CCNB3, IL20RB, CTAGE1, PBOV1, PDP1, TRIM35, MEF2C, ZNF326, HDGFL1, UCHL1, DNAJB9, BRD4, AGTR2, POM121L12, RUNX1T1, DAOA, MITF, ITSN2, HHLA1, ANGPTL3, SPAG16, NETO1, IGFN1, PIWIL4, RAP2C, HUS1B, EGFR, P2RY1, IFTAP, PDCL3, AGA, KLF12, TRHDE, CAVIN2, KLHDC4, UGCG, TRDN, FSTL1, PRMT9, LEPROT, RBM24, OLIG3, TCIM, SDC4, AK9, TRPS1, LPAR6, PRRX1, UROC1, TRPA1, PTPRD, RP1, RIPOR2, ANKEF1, BARX2, CRH, CD83, FRRS1L, IAH1, PMAIP1, TTC32, PIP4K2A, NMUR2, TPCN2, NDUFAF6, ADAM2, CD163, FER1L6, RSPRY1, MYSM1, DUSP5, CISD1, PELO, UBL3, PTPRZ1, PRDM14, CHMP4B, CALB1, ASB17, SELL, ITGB1BP1, ANXA1, ERVFRD-1, MFAP5, FGGY, TNFSF13B, CD2, ZBTB20, DNASE2B, GCLC, FLI1, NRBF2, CENPW, DKK1, PTGS2, PSMD6, RPS24, TMX1, ADCY8, OR1B1, EPHA5, BEND5, PTH, SLC35G2, RANBP3L, HHAT, STYK1, DLAT, GNA14, RNF144A, DDX60L, GRIA4, ALLC, TMEM158, RCBTB2, CDKL4, ERCC6L2, DDX60, AK5, MTRF1L, PODXL, APBA1, REEP1, PM20D2, RPGRIP1L, TBL1XR1, PEX2, ZBTB8B, PNISR, DMD, IFNB1, CAMK2B, TFAP2B, MPP7, TSLIG3A, TMEM135, USP25, CDC123, CARMIL1, CD34, DNAJC5B, L1TD1, CSF3R, CXXC4, PSMA2, ACADS, RGS18, RNF19B, SNTG2, DCAF13, TXNL4A, STRAP, PNPT1, GPR137B, TMEM196, GPR52, LMO4, TMEM53, ADRA2A, C2CD5, GRIK4, SUMF1, PDE6H, YTHDC2, NXPE2, CDHR3, NDEL1, SMYD2, PEX5L, ERO1B, CLEC4E, DMRT2, SNX18, SLITRK1, OBI1, KLF5, CYP26B1, KIF2B, GREM2, SCML4, MFSD6L, KDM4A, TUB, SPRED2, GCFC2, CCN2, MIER1, PAPPA2, FGF14, IGSF10, CYLC2, LRRC28, NCALD, RIPK2, TXNDC5, CCDC91, FAM133B, NDUFA9, BASP1, GPC4, ASPH, MTX2, FEZ2, RC3H1, SNTG1, SLC2A1, FOXF2, NHLRC3, OR7A17, JRKL, PLET1, RNF148, RWDD3, KLHL6, MLLT10, C1orf94, SSPN, DDC, OXSM, ANGPT1, AKAP7, BTC, BTF3L4, DAZL, MTRR, NALCN, CCDC70, SRD5A2, UBE2W, PSME4, CDC14C, FZD8, AIF1, PIK3CB, LAMA2, SYK, MSH6, BTBD3, GPR12, TMTC2, CENPF, VSTM2A, CPXM2, ACSS3, ZNF518A, ZNF704, OSTM1, PUM3, CHMP4C, PABPC4L, RCAN2, PCM1, SOX5, DCD, SLC32A1, LGALSL, KRABD3, PTF1A, TMEM273, SERPINH1, SOX4, CFAP20DC, HPS3, LRATD2, LAMP3, TRIQK, FAM124A, PLCXD2, AFAP1L2, IL10RB, DACH1, C6, FBXL3, SCN5A, BEND3, CLDN8, DCBLD2, SETBP1, PRB2, TAX1BP1, LTV1, TMEM71, TENT5A, MECOM, C1orf198, QRSL1, TGM2, EDN2, CYRIA, MTM1, SCMH1, EFHD1, COL9A2, ACTN1, GNAS, AKT3, KRAS, PCDH9, TFG, ZFP64, RNF185, GALNT14, KIAA1328, B4GALT4, APP, MMP16, NPY, LURAP1L, DCP1B, VDR, SCN7A, RAC2, C1QTNF3, TNFAIP3, C8B, DSC3, DCAF15, DTWD2, TMEM18, PCDH8, SNRNP27, HGF, NSMAF, IYD, PGM1, BHLHE40, OTUD1, GRPR, FCHSD2, FABP5, MOSPD2, QRFPR, SLC6A5, CORO6, OTX1, EVX1, ART3, COL14A1, TNFSF8, PRRC1, BMX, SLITRK6, ERICH1, DCLK1, GSG1, MAL2, ERP27, CDH8, OR13J1, CLPB, DNAJB4, ENOX2, ZNF521, BCKDHB, AGO4, NXPH2, AASDHPPT, AK2, ZNF318, VPS41, DNAJC1, USP13, WIPF1, PRELID3A, CTNND2, METTL25B, C1orf116, CDH2, TAS2R16, LMOD3, VTCN1, EXT2, PSAT1, SNX10, AGO2, MTBP, KLHL42, SLC25A42, NDUFS5, CITED2, POLE4, EDEM1, TDRD3, MAN1A1, PHC2, NYAP2, CLDN11, CA8, LARP4B, KLHL31, PHF20L1, THRB, WFDC12, ACTR3B, SRBD1, CUL1, CRB1, MTCL1, INSC, PBX1, ZNF333, CPXCR1, TRRAP, SLK, A2ML1, TRUB1, ANKRD45, TMEM212, BEND4, CMTR2, RGCC, CCDC85A, ZBTB41, SLC25A37, PDE10A, WDPCP, FOSL2, CHORDC1, PHLDB3, USH2A, ARHGEF26, HERC4, TUSC1, GHRH, SLC6A1, FBXO48, HRH4, PSMA1, MFHAS1, ARGLU1, ANKRD7, TMEM123, SEMA6A, WDR7, TPR, MGST1, ALOX5AP, FBXO32, BCLAF1, KCNV1, GHSR, TGFB2, TCP11L2, NPBWR1, THAP12, NDUFS6, SPHKAP, FOXD2, CELF2, TPRG1, PICALM, FGFR2, ELFN1, SETD5, CTBP2, ST13, UTRN, ASCC3, MTSS1, TMSB10, CDH1, CCDC170, IRF2, CHRNA1, RAD52, DLG2, DNAJB1, ODAD2, ADGRL1, LARP4, VWDE, UBE2V2, RAB2A, RAB18, SPATA6, DCSTAMP, ESRRG, PCCB, DNAH5, PPP1R2C, ADAM23, C4orf33, FGFR1OP2, PLEKHB1, CHRM4, NEDD9, RAMP3, ITPRID2, C11orf52, ZNF804A, SLC22A16, KCNK9, CDC42EP3, COX7C, PDE4B, LARGE1, MXRA5, LYPLAL1, RORA, KNCN, PSMG1, GNL1, UST, CFAP418, MYO16, IGFBP3, OPRK1, NUS1, LRRTM1, OXGR1, NEMP2, NTRK2, GPC5, LRMDA, RAD18, GFI1, LRRC30, HIVEP2, LPP, LYRM4, CAPZA3, HMGB3, SNX16, AGMO, GBE1, CHD6, RERGL, POU3F1, ZMYND11, CNTN5, GRIN2B, HBS1L, RTP4, FGF1, MAS1, FMR1NB, SBSPON, TSPYL5, PHF14, SLC39A12, FAM170A, IER5, SESN3, FZD1, SLC16A7, CDKAL1, MFSD1, MATCAP2, C1orf50, ANGPTL1, MPLKIP, ZSCAN20, IRX3, DNAJC5G, ARHGAP25, MACIR, OLFML1, SPRY2, GOLT1A, EMCN, DOK1, CREM, MAF, NPVF, CLDN19, ATG4C, N4BP2L2, MBNL3, AUTS2, ARL14EP, ARMC3, TRPC6, SLAIN1, SYNDIG1, JAK1, SLC8A1, LRRN3, RPA4, PPP1R3A, PPP1R3B, SLC9A9, ICA1, PAK2, APOLD1, ATP6V1G3, HELB, GNG4, PREX2, LYSMD3, NRXN1, FOXC1, DTNA, PXDN, DOK5, TLE4, SULF2, FCAMR, TPK1, NDP, ADAT1, MRPL32, IQCJ, HSPA13, CLNS1A, LMO1, TLL2, ZP1, CCNE2, ADGRE2, AGO1, CDCA7L, NHLRC2, MC4R, SRGAP3, OR7A10, MEX3C, RB1CC1, DHX35, DHRS7C, CLDN12, LRP12, C11orf87, SLC25A5, GPD1L, RSU1, CHST2, TSC22D1, GABARAPL1, ENPP5, DERL1, EGR4, IL12A, FAM9B, CSPP1, DHX29, NT5C1B, PTDSS1, SLC2A10, B3GAT2, EHF, SHISA9, OTOL1, GNAQ, LRRK2, CNR1, KCNU1, DCUN1D1, ADGRG4, CDKN1B, RGS17, PHOX2A, FAM3D, ZBTB24, C7, IPO8, OGG1, ATP8B1, PGR, DEPP1, GATA3, CEP162, ZNF516, HPN, SNX19, ADGRL2, PCDH7, SKP2, ACBD6, ZDHHC14, NELL1, CFAP300, C8orf34, CAND1, TBC1D19, SMIM21, PPP1R14C, TBX3, TARP, MEDAG, NFIA, PAX9, RGMB, YAP1, THEMIS, RNASEL, RNF113B, URI1, KCNC3, SPATA16, SEC61G, CARNMT1, EXOC4, SIM1, NAT1, CHIT1, MDFIC, ECM2, ASXL3, MAP7D2, C6orf58, SSRP1, DMRTA2, ITGA1, CHRAC1, PIEZO2, GRK3, LMNTD1, NEK7, DHX36, YKT6, BMI1, GKN1, NRP1, MBOAT2, STK24, MRPL37, APAF1, TRA2B, COL9A1, XPOT, ADGRF1, CYP1B1, BSDC1, B3GALT2, ZPLD1, SERPIND1, GGH, TBC1D5, SLC7A14, PACC1, NDRG1, ARHGAP12, ENY2, LDAH, VAPA, PDSS2, ARPP21, GATB, BLNK, R3HCC1L, C5orf22, C2orf42, SASH1, TPD52, FAM47B, CAPN13, MAP4K3, SMPD3, INPP1, SPX, UPP1, ZNF407, PALM2AKAP2, CTSC, ABRA, GSAP, PCLO, ASPNAT, SUGCT, GUCA2A, RFXAP, SKIDA1, RBM33, CYP46A1, NCAM2, SETD6, BHLHE41, YARS1, FHIT, E2F3, SEPHS1, MRPS33, KCTD10, SOX9, EIF3E, ST3GAL1, KLF2, PLS1, CCDC112, PDE7A, SORCS3, CHST9, RGPD3, URB2

Column: 1471-2164-14-165-S3.xls-Insertions-Downstream_Gene
Caption: insertion, chromosomal translocations or inversions were observed in 8% of all mate pairs (range **3**)  Additional file 3Rearrangements detected in mate pair sequencing  Click here for file
Genes (1040): KCNF1, LRRC1, GRIK3, P2RY6, GRM3, CDKN2C, CTPS2, SULF1, GRM5, SEMA3A, PLEKHF2, RBM24, BRS3, HECW1, FAR2, GPR52, AKAP8L, PCID2, MBL2, BFSP2, APP, E2F3, PCDH10, EFEMP1, KALRN, SLC10A7, EVC, MATN3, NUDCD3, IFNW1, RAB38, MCM10, ACO1, ALG5, TM2D1, DLGAP2, NMRK1, DIXDC1, ATP6V1B1, PIP4K2A, TPP2, SSPN, PKN2, COMMD6, AKR1A1, MYB, C10orf71, STK17A, PLCZ1, SLC1A1, SLC30A10, KLF6, MTERF1, TNFRSF21, RAD51AP2, CNTN6, RDH10, DNAJC1, SCARB2, BAMBI, MAFB, BIRC3, SAMD9, GLYATL2, C1orf53, IRS2, POU2AF2, USP26, CAAP1, ADRB1, LMNTD1, FAT3, KCND2, IPPK, EFNB2, TMEM161A, ZNF362, ASAH1, NDUFV2, GOLPH3, VWC2L, ITPR2, UMPS, KARS1, FRMD6, AMFR, TGIF2LX, PPP3CA, CAPS2, ANKRD30A, GALNT7, CYB5R2, PCDH9, TNS3, TBC1D7, CYP1B1, CAPN14, GRIK2, TRPC6, ZBTB7C, DLAT, STMN2, KL, THUMPD3, MYEOV, KMT2C, NELFCD, RIMKLB, PTK2, GPR158, TSEN15, STX16, TAB2, ADGRB1, KLRD1, CEP78, PCNP, TMEM64, CAPZA2, RIMKLA, GPR141, DLEU7, EBAG9, ELAPOR2, GAP43, GJD4, IBTK, GEM, ARPP19, GPR50, MAOB, TRPS1, FAM135B, ATM, USP25, AMD1, LHX2, RPL5, LRRC32, USP12, SLITRK1, GPAM, EDNRA, JUN, ETAA1, NOCT, AKR1E2, ADAT2, ATF7IP, MAGEB16, USP1, KIF2C, AFF2, KYNU, ADGRE2, DAZL, ZBTB8A, SLC17A6, PMP2, NMBR, EFCAB5, ZSCAN20, PRKX, ASPH, IMPG2, RRM2B, DAAM2, ERCC4, OGFRL1, GPR6, NENF, ABCC10, MROH9, ASB3, DNAJC5B, ACYP2, UCN, PCOLCE2, IGSF11, FAM20B, SRSF6, SRC, TOP2B, EDARADD, BUD13, DIPK2A, SOBP, PROX1, STRN, MEIS1, TEX38, ANO5, SGCD, CACNB2, GLP1R, SHROOM4, CLIC5, OC90, TP63, KRTAP24-1, PLEKHA2, GNAT3, RORB, NAMPT, ARAP2, ANXA5, HMGB4, H2AC1, ZPBP, SERTAD2, LDHB, C1orf116, TLE4, NCOA1, HIBADH, PRDM9, SLCO1C1, ZHX2, EMP1, GPALPP1, NFIB, TM9SF2, RGS1, CFAP95, SS18, USP33, RASSF8, TAX1BP1, CCDC42, RAB2A, TTC14, PHC1, MTF2, C1orf50, SDF2, SEC63, ABHD10, ADCY8, SAMSN1, CCDC59, NDUFB4, ARMC1, SEC61G, OSR1, LAMA2, PPP1R3B, ATF7IP2, PROKR1, YBX3, TFEC, SERP2, CREB5, FAM76B, MSRB2, PELO, CYTH4, HTR1B, IL12A, CUTC, FEM1C, MEX3C, TMEM68, TTLL7, MYSM1, PRL, PLB1, GFRA1, TBX18, MDFIC, CNTN5, UBXN2B, C1orf105, FLRT2, RPL30, LRP12, RALY, CYYR1, DYDC1, PLOD2, C8B, SMC2, SH3BGRL, BMP10, CHRNA2, NAB1, COLGALT2, CAPNS2, MED21, GHSR, ALX4, LDLRAD4, MED13L, TSHZ2, KCNMB2, ARTN, CD34, TNFAIP3, ELMOD1, STK33, PLLP, API5, CENPF, SLC6A4, NDUFAF6, PTPN3, NCBP2, MTNR1B, C3orf22, BARHL2, ARRDC3, CC2D1B, RCL1, C1D, RCAN2, PRR20A, LUZP2, KIAA1614, ARHGAP18, HDAC8, GRIA4, DMRTA1, PLPP1, TNFSF18, LIMK2, HHIPL1, LMO1, BCL2L14, SNAP25, OPN5, SPRY2, TAC3, ARHGAP28, YAE1, OR7C1, PTPRO, PRG3, HAS2, IL18R1, SPATA17, ACTL7B, TBC1D14, ST6GALNAC3, CDH18, HEBP2, AADACL2, CNTNAP2, ADIG, TEX26, RABGAP1L, SI, CDH20, PFKFB2, AK2, RTL4, MMP2, TSPAN11, LAMP3, PDE1A, ABCB10, SLC39A11, DTNA, PROS1, FOXQ1, PLEKHG1, GOLT1A, CD247, AGTPBP1, FOXD3, KCNN2, ALCAM, MOGAT2, PTF1A, GPC3, NWD2, SNRPB2, SEZ6L, CLEC12A, RERG, ATP6V1H, DUSP16, SLC7A5, DYRK2, AQP4, RCHY1, ITGA2, SLC35D1, SOX11, ZNF44, NRN1, GUCA2B, DTWD2, USP15, CTSC, SHISA3, TNKS, ATF1, SIX3, FKBP4, FAM221A, PID1, OPCML, NKX6-1, LLPH, NUDT12, UPP1, ANGPTL5, GALNT8, RAB4A, PLAGL1, NKAPD1, LANCL2, GJB5, H1-1, STEEP1, CDH2, BRDT, NOC3L, BOD1L2, EVA1A, TNR, NPBWR1, DCC, GPR143, RIC1, ID4, BTBD3, DERA, KCNS2, CIMIP5, ZC3H12C, KIRREL1, AGO3, BRWD1, MMP7, GFPT1, INTS13, MRPL48, PRDM1, GLUL, LARGE1, AK9, GNAI1, MISO1, FXYD3, RIMS1, TNFRSF11B, KLF9, TRDMT1, AVPR1A, TOX, NCAM1, CHODL, PTBP3, OR1L1, NTRK2, COMMD3, TPGS2, TSPAN12, NSMCE4A, SEMA3D, RRAGC, SERPINE3, PTPRK, SCEL, KIF2A, EDN2, MUCL1, NR2E1, TET2, TFAP2A, GDF6, ATP6V1G3, METTL4, AKAP8, QKI, CDKL4, KCNJ6, ITPKB, HS6ST2, NCALD, RFPL4B, RSPO3, PTGR3, LOXL4, FGF14, SLC6A14, PLA2G4A, MAN1A2, NAT1, OTULINL, TEKT2, PLEKHA5, SHH, TMEM45B, SETD4, SUCLG2, FAM47A, P2RY2, PDE6H, TBC1D32, TXNL1, CCDC169, SLC35G2, ECHDC3, PKP1, OXR1, DAGLB, IFNGR2, HAS3, SCHIP1, TECTA, HSD17B3, PCDH18, KLHL20, NR5A2, DCDC1, RAI14, ADAMTS9, ZNF516, ZNF23, TSPAN18, TRIM62, ZBTB18, NRSN1, LRGUK, GPATCH2, B4GALNT2, CCNK, CENPC, C7orf33, PKHD1, TRAM1, OR7C2, FOXC1, IRX3, UBAC2, PDE4B, SDHAF4, OPRK1, MEDAG, COBLL1, SLC25A27, SYS1, CYSLTR2, LMX1A, USP45, RASA1, TMEM79, SLC1A3, GRM7, NAPSA, MC4R, BCL2, CALCR, FAM8A1, GUCY1A2, PAPPA, ANGPT1, CST7, MSANTD4, GNAL, EPC1, NOTO, PI3, CPA6, DISP1, IDI2, RLN3, ASB9, VOPP1, KCNMA1, PIK3R5, INSIG1, RAP2B, TMEM74, SMARCA2, CCDC66, MAP10, SPATA6L, NKAIN2, KLHL7, TPO, VRK2, DTNBP1, FBXO15, KCMF1, PDZRN4, OSGIN2, RFX3, IL20RB, MZT1, CEP85L, GALNT1, PALLD, RAPGEF5, APCDD1, ARV1, IL17F, YTHDF3, GRIA3, TM4SF18, TMEM126B, FUNDC1, SLC29A3, TG, GALNT2, MCF2L2, GPRC5D, ADI1, CAPN7, TYW2, DPP6, NAALADL2, ELAVL4, LIMD1, DDX47, INHBA, CMTM8, SACK1A, RBM20, RSPO2, CUL2, APIP, ESM1, DYNLT5, SMARCA1, NEMP2, UBE2U, NFIL3, CD99L2, C6, EGFR, NFXL1, RPL22L1, AGK, ADA, C2CD4A, FBXW7, BMPER, PTCH1, FH, FAM234B, OLFM4, STXBP5, CRKL, ZFAT, KDM3A, PERP, NAT8, WDFY3, PDGFC, CSMD3, SCGN, SPTLC3, GNG5, DCT, RIMS2, PTPRC, FZD1, PCDH7, MEF2A, CIBAR1, RCOR3, SLITRK5, ADM, PNOC, IDO1, EIF3H, PTGFRN, ORC5, ARMC3, ATF2, NALCN, CWC15, CEP76, TSPYL6, OR7A17, POU5F1B, ZBTB10, SCN11A, EPM2A, CNKSR3, RALGPS2, TSLIG3B, MAP4K3, FOXN2, BEND6, C11orf87, CDC14C, FOXP1, RBFA, PSD3, RAP2A, DAOA, DSC1, MACC1, TYRP1, ITGB1BP1, FHIP2A, CLDN10, FOSL2, EYA2, HAUS3, CYP2J2, SLC17A4, FAM114A2, VSTM2A, PLPP3, PALM2AKAP2, GARIN6, CCNG1, LRRTM1, RUNX1T1, LYPLAL1, PRPF18, CADM2, IDS, PSAT1, RRS1, HRH1, CNOT2, OTUD1, ZFP69B, CACNA1E, PCMTD1, SLC13A1, MMP1, SST, RNGTT, TLE1, DCAF12L2, MYO16, CALR3, PCYOX1, SYNJ2, PTPRG, BCOR, SOAT1, ATG4C, KAT6B, ZNF575, KCNJ13, DENND3, MAP3K5, ASCC3, SLC45A1, ASPRV1, PTDSS1, SOX9, TAS2R16, FBXL7, GLRB, RBBP8, UBE2D1, VIT, CYCS, ETNK1, BLNK, FEZF1, ARHGAP36, ETV5, DYSF, ZBTB8B, GGH, MOCS2, TCEAL2, ATP7B, ZNF467, LRP4, TAFA1, COBL, SPRED1, MTBP, ZEB2, ETV6, NFE2L3, AAMDC, MBNL2, HRCT1, CMPK2, RPL31, ARG1, WFS1, HARBI1, CLXN, CDH3, TMEM178A, TOM1L1, APOBEC1, SOX5, SOX6, SATB1, C18orf21, MACF1, VWA8, INSM1, DNTT, GPR155, C10orf67, KLF12, JAKMIP1, HAO1, SNX16, SCML4, NELL2, LRRTM4, SEMA4F, PDE2A, GRID1, PPP1R16B, RBM26, NKX3-1, NR3C2, B3GALT1, MDH1, GPR18, CETN3, SLAMF6, PDE3A, PCLO, AKAP7, RIPK2, NUAK1, DENND1B, LHFPL4, CHRAC1, FRMD4B, DIAPH3, SLC35B3, ARAP1, KLHL29, ZC3HC1, FAR1, KRTAP8-1, PRIMPOL, RCVRN, ASAP2, SLC25A26, TMEM109, EXD2, SLITRK6, IAH1, KPNA7, KLHL24, COL22A1, METTL18, IRX5, PDIA4, ZMAT4, MYO3A, TBX15, ATOH7, ASAP1, TNFAIP8, ARHGEF26, ADCY1, RIMOC1, RASSF3, PRRC1, ENPP2, CADM1, CRPPA, PXDC1, DRC8, PREX1, CHRNA1, PCDH20, AOAH, TERF1, SOX14, BPNT2, PIK3AP1, RASEF, TMEM106B, ZNF703, TADA3, SHOX2, RFX4, EFR3A, PKDCC, ATP1B1, AICDA, ANGPTL3, HIKESHI, PTPN12, ALDH1A1, PTHLH, SCIN, NPC1L1, MOXD1, KCNQ3, NXPH1, CFAP20DC, ZNFX1, TMEM170B, CD164, CHRM3, CPQ, RERGL, ADGRB3, EPAS1, TUG1, SYNE1, HGF, FHIT, RALYL, PLEKHH2, SRP9, LIG4, SOX4, FABP5, UGP2, HDGF, KCTD18, NLGN1, ARHGEF7, CLVS1, NEDD4L, NCEH1, ARHGAP12, MEMO1, TMEM106C, ATP2B4, GSDMC, MRM2, STK24, CFAP53, TRIQK, SVBP, GSG1, NR3C1, RIN2, MSC, SPR, TENT5A, CHST15, PDE3B, BDNF, ZNF277, GALNT17, ADAMTS1, PLXNA4, KIAA1755, KCNT2, DOCK9, SLA, ITGB6, ST3GAL1, GAS6, RANBP3L, SEC23IP, CFAP90, FTMT, ACOT11, FMOD, LMO4, YWHAQ, ISX, MOB3C, CNOT1, GSDME, ZC3H15, STRAP, LRATD1, FNDC5, KCNJ1, CDH5, PLCL2, BHLHE40, SLC6A15, PHLDB2, DGKG, HSF2, TP53I11, SLC14A2, CBLN4, PTBP2, MYOM1, IRX4, PKIA, CAND1, TRHR, COL8A1, DLG5, FOXL2, MMAB, IGF1, TMEM70, ZC3H12A, CACNA1C, CFAP144, RASD2, FAM181B, KLHL38, KIAA1217, GABRR2, LRRC3B, BCL7B, COG6, MPP7, TMEM39A, OMA1, TSPYL5, GPR149, NUS1, MTHFD1L, BRINP2, FAXC, RGS16, PHOX2B, CDH7, CELF2, ZNF217, SLC44A5, XPNPEP1, MKX, OPRM1, MYC, CITED2, CLTRN, SPEF2, MTDH, ARFGAP2, LRATD2, IRS1, C11orf24, BARD1, TRIM55, EDNRB, EVL, ZNF397, CDH11, GRHL2, GHITM, CYP39A1, ZNF521, ABCF1, SLC10A2, LRRC4C, IGF2R
